Paper: PMC9447331
Gene lists read by software from the paper's tables and supplementary files (Rummagene). Names were converted to human gene symbols, whatever the organism studied; row order is not kept.

Column: fimmu-13-953812.nxml--GeneSymbol
Caption: The top 10 up- and down-regulated circRNAs are summarized in **Table 3**  Top 10 up- and down-regulated circRNAs identified by microarray analysis in peripheral blood mononuclear cells (PBMCs) of infants with retinopathy of prematurity (ROP) compared with premature controlsTNCNONOLIMK1AFF2CNN3TRIOERGIC1ARHGEF10SPRED1ABRHBG1TFRCHBG2TMCC2TMEM56HBA2
Genes (16): ABR AFF2 ARHGEF10 CNN3 ERGIC1 HBA2 HBG1 HBG2 LIMK1 NONO SPRED1 TFRC TLCD4 TMCC2 TNC TRIO
